Paper: PMC12181411
Source: Rummagene, which extracts columns of genes from supplementary tables. Genes are given as human symbols even where the study used another organism, and not in the table's order.

Column: 41525_2025_509_MOESM2_ESM.xlsx-Sheet1-Target_gene
Genes (227): WFS1, TCF7L2, CEP68, SPAG4, FBRSL1, MICB, ANKRD11, S100A10, FHL3, ENTPD3, BSN, BPIFB4, CRHR1, MTRFR, PPP4R3A, VAMP5, SUN1, RNF123, RAB5C, RPS6KL1, BCAR1, GPC2, STAG1, TRIOBP, ITGA1, RNASET2, FAF1, ARHGAP15, GATAD2B, PECAM1, DTNB, ACAT2, MARK3, LINC02210-CRHR1, RAB5B, TSPAN14, GDF5, FNBP4, FLT1, DHX58, KLC1, ZNF292, TSPAN8, CCHCR1, AKT1, CENPW, GFPT1, PLPP3, SMC2, VAMP8, EFEMP2, UTP11, RGS17, LTA, LMTK2, C12orf43, HLA-F, ANKDD1B, BMAL1, DISP2, PRR12, BACH2, KANSL1, FARP2, SNCA, CTSS, ZNF664, KIAA0930, RAB29, HLA-DQB2, MYO9B, GOLPH3L, LAMC1, COASY, FAM234A, HNF1B, MIA3, SREBF1, CTSK, HLA-DRA, MCF2L, ATP1B3, ATP5MC1, LIPA, IMP3, HSD17B6, CERS2, TOM1L2, SLC25A44, IRF5, MAD1L1, AOPEP, FES, LPP, DDAH2, AGPAT3, PGAP3, CENPE, COG5, KCNJ11, RPS6KB1, CLU, DSTYK, WWP2, DCUN1D4, HEATR3, WDR1, FOXP4, ANKFY1, PREX1, PSMA4, GRB10, PSCA, UBE3C, PPP1R14A, DPF3, ARAP1, MACF1, MTAP, TNKS, TAPBP, TCF19, ATP2B1, ST6GAL1, UQCC1, FCHO1, IDE, SYNE2, CFAP161, TTLL6, STN1, RCC2, LOXL1, VHL, CD2AP, SLC12A8, CNNM2, CS, MICAL3, USP35, PPT2, ZZEF1, PSMC3, EMSY, MOB3B, CCDC88B, BPIFA1, PHACTR1, HSF1, SETD2, HLA-DRB1, REST, IHO1, TMEM91, DAXX, SYNGAP1, ATP6V1E2, PRDM16, FBXL22, SMARCAD1, CHRNA3, DHX38, ADAM10, RBPMS, VPS11, RASGRP1, GGCX, ARHGAP27, APOB, ABO, HLA-DQB1, PRRC2A, FOXP1, SYCE2, TH, ABCC5, SLC44A4, DAB2IP, SMG6, AXL, MAPKBP1, POC1B, PPP1R1B, RPS6KA2, NYAP1, MYNN, IREB2, LIMS2, FTO, PTK2, CASP9, TMED10, CPEB4, HMBS, MPHOSPH9, MYO7B, PHLDB2, RRBP1, JCAD, GMPPB, MITF, PPL, STOML1, MSMB, TP53INP1, ZHX3, NIPAL3, TRIM40, MAPT, GPSM1, EIF2B2, TLCD3B, SLC9B1, EPAS1, TCEA2, CLPTM1L, PINX1, KLHL42, MPZL3, SAXO1, KCNQ1, SH3PXD2A, HLA-C, DOC2A, BPIFB1, SSPN, RGS22
